Gene lists read by software from the paper's tables and supplementary files (Rummagene). Names were converted to human gene symbols, whatever the organism studied; row order is not kept.

Genes (10): ANK2, DSP, FLNC, KCNH2, KCNQ1, LMNA, MYBPC3, MYH7, RYR2, SCN5A
Column: JAH3-13-e036921-s001.pdf-0-Gene

Paper: PMC11935564
